Source: Rummagene, which extracts columns of genes from supplementary tables. Genes are given as human symbols even where the study used another organism, and not in the table's order.

Genes (210): PAX2, OSR1, LHX5, PAX7, CACNA1A, DLX2, GRM7, NTNG2, PRRX1, NKX6-1, TBX5, IRF4, HPSE2, PRDM6, WT1, SIX3, PCSK9, NTRK3, BCL11B, OSR2, SOX17, IGSF21, GJD2, PRDM13, IRX6, DMRTA2, SLC12A5, NPY5R, TFAP2B, SLC24A4, ZBTB16, NKX2-6, NTM, NEFM, FOXA2, KCNE3, CSMD2, EN2, EDN3, SHH, GDNF, HNF1B, TBX1, FOXH1, ADCYAP1, HLX, COL13A1, NR2F2, NRXN1, CHAT, CYP26B1, SHANK3, PTPRO, ROBO2, PTGFR, FOXB1, EMX2, CREB3L1, HRH2, PTPRS, TRH, TWIST1, BARHL2, OLIG3, NR2F1, SOX11, PAX8, PRDM8, BARHL1, LHX4, FLRT2, KLHL1, NTF3, JMJD1C, MSX2, PROX1, PTPRT, PHOX2B, TFAP2D, SNAP25, NODAL, CNTN1, PAX9, ABI3, EFNA5, ISL1, PITX2, PRDM16, CSMD1, NPHS1, SCTR, FOXF2, GSX1, PAX3, SALL1, NR2E1, SLIT2, DPYSL3, NKX6-2, NBEA, ITGA4, HELT, LHX3, KDM2B, DLX5, GBX2, MECOM, ASCL1, OTX2, FGF8, POU4F1, GFRA1, TBX2, HOXA9, SMOC2, ZEB2, WNT10A, TLX1, TRPS1, FOXA1, ECE1, DGKG, LMX1A, GATA6, HOXD11, TMEM163, CDH20, SALL3, TFAP2A, DLL4, DBX2, PDE4D, NRN1, SIX2, TAL1, HOXA3, MAFB, NEFL, FZD7, NKX2-5, FOXE3, NFIB, PLXNA4, FEZF2, FOXE1, FGF9, IRX5, SFRP2, RFX4, TCF21, GLP1R, ONECUT2, SHOX2, SHC4, LEFTY1, FOXC2, NFIX, WNT5A, PDX1, NEUROD2, FOXP4, GREM1, VIM, CHRM2, HAND2, GRIN2C, DLX1, BSX, SEMA6D, HOXA11, MEIS1, CDX2, RBFOX1, MSX1, KIF1A, CYP27B1, HOXB3, LHX2, ALDH1A2, SEMA5B, MSC, POU3F2, HOXB1, NTN1, GSX2, NRXN2, CCND2, IHH, GATA4, SV2C, LEF1, HOXA1, GFI1, LHX1, TBX3, CHODL, FAT4, BDNF, NKX2-1, BARX1, NPY2R, ISL2, PAX6, SIX1, GRM8, PHOSPHO1, HMX3, FOXP1, SOX1, DAB2IP
Column: 12864_2026_13123_MOESM1_ESM.xlsx-Table_S3-Unnamed_13

Genes (218): SOX17, CACNA1D, FGF9, SIX6, MDGA2, COL12A1, NRN1, WNT2, ADCYAP1, PAX5, MKX, POU4F1, PDX1, INHBB, IRX5, CBLN1, NRXN2, FOXE1, TCF21, PAX8, KCND3, OLIG2, PAX1, SLC32A1, EVX1, SIX3, ZIC1, MSX2, DHRS3, NOS1, PROX1, EBF2, DLX5, RNF220, HOXA1, WNT5A, PTPRS, GLP1R, PLXNA4, HELT, CELF4, GRP, ADRA1A, SHOX2, GDF6, FEV, KCNE3, ZEB2, HOXA11, FOXA2, GBX2, SEMA5B, MSC, CDX2, RAX, SEMA3D, HOXB4, NKX6-2, EDN3, SHANK3, NFIX, SLIT2, FZD7, NTRK3, NKX2-1, HCK, PCSK9, NKX1-1, HNF1B, FGF8, LEFTY1, ONECUT2, GRM7, TFAP2A, MSX1, BCL11B, CADM3, PCSK2, KLHL1, ATOH1, CDH11, NRXN1, TRPC6, GSN, PRRX2, GATA4, SKOR1, NKX2-6, TBX2, FEZF1, NFIB, FOXA1, NKX3-2, PDE4D, MAFB, WNT10A, PRRX1, CHRM2, TLX2, GSX1, IHH, SYT7, GDNF, SCTR, SALL1, FOXP1, RUNX3, HAND2, FLRT2, THY1, HSF4, ZBTB16, FOXC2, ADCY4, GLI2, TBX3, CSMD1, SRCIN1, NPHS1, TBR1, NTN1, SOX1, PTPRO, TWIST1, SOX14, NKX2-5, LHX2, GATA6, LHX3, SNAP25, PAX6, POU3F2, ALX4, NKX6-1, ALDH1A2, HOXD3, TRH, HOXB1, LMX1B, FOXF2, NR2E1, PDE4C, TFAP2B, NTF3, CYP26B1, UNCX, CACNA1A, COL13A1, NKX2-2, EMX2, EPHB1, DAB2IP, WT1, DTX1, PRDM16, VSX2, MEGF8, LHX5, GRIN2B, LHX6, DBX2, GSX2, SLC12A5, ECE1, TMEFF2, PITX2, PTF1A, EN2, OTX2, CRHR2, PAX2, RUNX2, HOXD10, EN1, SHH, GFRA2, SALL2, PRDM6, SIX2, PAX7, SALL3, CXCR4, CRYBA2, SSTR1, OTP, GFI1, JMJD1C, GRIN2C, PTGFR, PHOX2B, TBX5, NODAL, PITX1, ITGA4, HOXA5, OLIG3, OSR1, LEF1, SFRP2, ASCL1, HOXD11, HRH2, FOXE3, LMX1A, NEUROD2, LHX1, TACC2, SIX1, RFX4, KDM2B, SOX11, DLX2, TAL1, PTH1R, ISL1, NPY5R, PAX9, BDNF
Column: 12864_2026_13123_MOESM1_ESM.xlsx-Table_S3-Unnamed_14

Genes (195): CHAT, KCND3, GATA4, GATA6, CRTAC1, HOXB3, ESRRG, NKX2-1, FZD8, SLIT2, TBX2, OSR1, NKX2-2, WT1, MSX1, PCSK9, CDH22, HOXD11, ZBTB16, CRHR2, RAX, NTF3, MSX2, G0S2, SEMA5B, HOXD12, CPLX2, SHH, CXCR4, OTX2, PITX2, HOXD10, LHX9, SEZ6L, INHBB, FOXB1, FOXH1, GDF6, SOX17, OLIG2, CDH20, NR2F1, KCNK9, PAPPA, TLX3, BCL11B, RFX4, LHX6, HOXA10, DLX5, HOXA1, GSX2, SHANK2, HLX, DYSF, ASCL1, HNF1B, TCF21, LHX2, NFIB, MDGA2, LHX1, SIX3, TBX3, ONECUT2, BDNF, ALDH1A2, SHC3, NKX2-6, HAND2, PRRX1, EDN3, ATOH1, IHH, PRDM6, NOS1, GPR12, POU4F1, JMJD1C, PAX7, NKX3-2, SOX11, FGF8, ADRA1A, TBX5, DBX1, C1QL2, PLXNA4, GBX2, MNX1, GDNF, PRRX2, NEUROG3, MECOM, NR2E1, HPSE2, NKX2-5, NFIX, RSPO2, SRRM4, KCNE3, POU3F2, FGF12, NPY5R, SIX1, PRDM14, FOXP1, NPY2R, FAT4, SHOX2, FEZF2, SFRP2, DLX2, HOXB4, GRIN2B, FGF9, PDE8B, GRM7, FOXD4, PROX1, PCDH10, SIX2, CADM2, PTF1A, EN1, PAX1, LMX1A, NR2F2, NGEF, NTRK3, ZEB2, OPCML, SEMA3D, GLP1R, VIM, PAX8, PAX5, SHANK3, LMX1B, GRIN2C, HOXB8, IRX6, CDH11, OTP, CACNA1A, CACNA1D, BSX, NRXN1, OLIG3, SYT6, GSC, FOXE1, CSMD1, FOXA2, NKX6-1, GFI1, PDX1, SEMA6D, EFNA5, FOXP4, PAX2, CBLN1, HOXA3, EVX1, MEGF8, GRP, GLI2, TRPC6, NKX6-2, HELT, DLX1, GRM8, VAX1, SALL3, ITGA4, SALL1, SCTR, COL12A1, RUNX3, RUNX2, WNT5A, NODAL, HOXA11, LEF1, RIPK3, CDX2, TWIST1, SRCIN1, PAX6, NTN1, ISL1, HMX3, HTR1B, PTPRS, HOXC11
Column: 12864_2026_13123_MOESM1_ESM.xlsx-Table_S3-Unnamed_15

Genes (169): SLC18A2, KCND3, SHANK2, ALDH1A2, OTX2, GSX1, THY1, CACNA1D, GSX2, ATOH1, ISL1, NRXN1, LEF1, LBX1, SLIT2, LHX6, CDH11, LHX8, OTP, SOX14, HOXC4, GATA4, FZD10, MSX1, PCDH10, NKX2-5, ITGA4, MNX1, PTGFR, PTF1A, NKX2-1, ANKS1B, NR2F2, HOXA11, LHX1, CCNO, PRRX2, GRP, CDH13, PROX1, RUNX3, SOX11, PHOX2B, TBX3, PLXNA4, FOXA2, FGF8, GRM8, RUNX2, OSR1, NPAS3, PAX9, HOXA5, GRIN2B, HNF1B, HOXC11, FEZF2, IRX5, NTN1, CDH22, PTPRS, TFAP2B, EN2, SALL2, CRYBA2, VSX2, NRXN2, CDH6, HELT, NPY5R, SIX1, NKX3-2, CADM2, PTH1R, PAX2, BDNF, NEFL, CBLN1, HOXD10, VAX1, FZD7, LRRN1, CXCR4, SNCB, NODAL, ECE1, TWIST1, UNCX, ALX4, PCSK9, PDX1, PAX7, NPY2R, POU4F2, GATA6, SOX7, EDN3, FOXE3, NKX2-2, SIX2, SORCS3, SFRP2, EBF2, PAX3, HOXA1, PAX5, GSC, NR2F1, ARHGEF25, KDM2B, NOS1, RIPK3, FOXB1, GFI1, GNG4, DLX5, LHX5, NR2E1, TCF21, SHOX2, OLIG2, PITX2, IHH, NKX6-1, SHANK3, ZBTB16, ZIC1, TAL1, FERD3L, WNT5A, GRM7, DAB2IP, MKX, KCNK10, FMN2, HMX3, NFIX, UNC79, GALR1, FOXO6, HOXD11, HAND2, PRDM16, TSHZ2, TBX5, FZD8, DPYSL3, IRX6, PDE8B, EVX2, TBX4, GDNF, LHX2, HOXA9, RSPO2, GLI2, NFIB, POU3F2, GAD1, MSX2, GFRA1, SEZ6L, SHH, FOXF2, ASCL1, SCTR, PAX6, GRIN2C, HOXB3
Column: 12864_2026_13123_MOESM1_ESM.xlsx-Table_S3-Unnamed_16

Genes (139): NRXN2, EN1, DLX1, PCSK9, MEGF8, PAX8, LMX1A, NKX2-2, GSX2, CHAT, FOXE1, PRRX1, NPY2R, TBX5, NPHS1, SORCS3, CACNA1A, EVX1, HOXA10, GBX2, GRIN2B, CDH11, OSR1, HOXD11, SLIT2, PITX1, SLC18A2, HOXC11, DLX5, SHANK3, RSPO3, CDH22, FOXC2, BDNF, FOXA2, TBR1, BARHL2, FGF8, SHOX2, NTN1, PRDM14, FOXH1, PHOX2B, GATA4, DLL4, KCNQ4, SOX14, THY1, CXCR4, CNTN1, DTX1, RUNX3, IHH, RSPO2, SFRP2, ISL1, LHX5, PCDH17, VWC2, SCTR, NEFL, SIX3, HOXA3, SHANK2, RUNX2, PAX5, LEF1, ZBTB16, PTH1R, NRXN1, TBX3, VAX1, EDN3, MAB21L1, PAX6, UNC79, MKX, NR2E1, HOXA11, LHX2, PTPRS, WT1, ASCL1, SHH, LYPD1, NKX2-1, PRRX2, SIX1, MEIS1, MSX1, MNX1, OTX2, ALX4, PTPRO, SALL1, PAX3, NTF3, TWIST1, CDH13, WNT5A, CDX2, TBX4, FZD10, NTRK3, LHX8, CRHR2, GATA6, FZD8, BARX1, PROX1, ZIC1, TBX2, NEUROG3, POU4F3, EPHB1, NKX2-5, OLIG2, GLI2, FAT4, NTM, CACNA1D, HNF1B, SIX2, SP5, PDX1, RAX, UNCX, HOXD4, FEZF2, INHBB, NKX6-1, GRIN2C, FZD7, HOXD10, PAX2, TCF21, NR2F2, HTR1B, GSC
Column: 12864_2026_13123_MOESM1_ESM.xlsx-Table_S3-Unnamed_17

Genes (123): GATA6, DOK5, NKX2-1, CDH20, FAT4, WNT5A, GPR139, HAND2, OSR1, NOS1, PAX5, SLC32A1, PTPRS, HOXD11, SOX11, NFIX, TWIST1, MECOM, NKX2-3, NTF3, RSPO3, PAX6, HOXB7, SSTR1, CDH6, CCNO, NTN1, GLI2, NRXN1, KCNN2, HNF1B, SRCIN1, PAX2, PROX1, SALL2, HOXA11, PTH1R, NPY2R, PAX9, HOXD10, BARX1, TBX4, SALL1, HOXA9, ASCL1, LMX1A, NR2E1, NRXN2, PTPRO, POU4F2, FOXE3, SIX1, SHH, OTP, PAX3, POU4F1, FOXA2, TBX5, HOXA10, SHANK2, ECE1, MSX1, GBX2, IHH, PLXNA4, CXCR4, GRIN2B, SOX1, NODAL, VAX2, MAB21L2, TBR1, FGF12, HOXA5, ALX4, FEZF1, TBX3, TBX2, KCNK9, SIX2, NR2F2, EFNA5, NKX2-2, FGF8, SLIT2, FZD10, MNX1, GRIN2C, RNF220, PRRX2, PHOX2B, SHOX2, FOXP1, SIX3, LHX4, EN1, SHANK3, DAB2IP, LHX5, OLIG2, RUNX3, OTX2, CRHR2, WNT2, PRDM12, GDF6, NKX2-5, RUNX2, CACNA1A, GSX2, ISL1, LEF1, MEGF8, HOXA1, GDNF, PTF1A, GATA4, NKX6-1, PITX2, ESRRG, GFRA1, ADCY4, ADRA1A
Column: 12864_2026_13123_MOESM1_ESM.xlsx-Table_S3-Unnamed_18

Genes (112): TBX3, NKX2-2, PAX8, PITX2, LEF1, KCND3, PRRX2, FMN2, PRDM14, SIM2, TFAP2D, ADRA1A, SOX11, PAX2, MEGF8, CBLN1, MNX1, PHOX2B, HOXC11, TBX4, ECE1, SEMA3D, LHX3, ASCL1, MSX1, EFNA5, UNCX, GDF6, POU4F3, EPHB1, HOXA10, ATOH1, TWIST1, LHX2, POU3F2, SHISA3, SLC18A2, ZIC4, PRDM13, LHX5, PAX1, PDE8B, IHH, SIX1, PLXNA4, NOS1, CPLX2, NEUROD2, TAL1, VAX2, CYP26B1, VAX1, ISL1, CDH20, NKX3-2, PAX6, SHH, DAB2IP, FGF5, FGF9, HOXD11, NPY2R, HOXA9, GLI2, SOX1, SSTR1, SLIT2, ZIC1, NTN1, HNF1B, BARX1, LMX1A, NR2E1, SIX3, NKX2-5, NTRK3, SALL1, SOX17, FGF8, CACNA1A, DKK2, COL12A1, PTH1R, TCF21, HOXD12, CRHR2, GRIN2B, HOXA3, FOXE1, OLIG2, MSC, RUNX2, OTP, SHANK2, CXCR4, NTF3, CDH11, TBX2, PROX1, SCTR, CACNA1D, HOXB8, LBX1, POU4F2, SALL2, NODAL, PCDH17, GRM7, PDX1, HOXA11, GATA4, DHRS3
Column: 12864_2026_13123_MOESM1_ESM.xlsx-Table_S3-Unnamed_19

Genes (104): SOX17, SLIT2, ONECUT2, GLI2, TBX3, PRDM12, TBX5, ASCL1, FOXA2, PAX1, NKX2-1, HOXA11, NKX6-1, FLI1, FGF8, NR2E1, VSX2, NKX2-5, MEGF8, ISL1, GBX2, THY1, HOXB1, RNF220, KDM2B, SEMA6D, SFRP2, GRIN2B, SNCB, PAX2, SHH, FZD8, ZIC1, HOXA10, PROX1, LHX8, FGF9, SIM1, PLXNA4, LMX1B, TBX4, VGLL2, ALX3, GDF6, WT1, HOXA1, POU4F1, SALL1, NKX3-2, VAX1, WNT2, CDH13, HOXD12, IHH, NTF3, ISL2, CDH11, GATA4, CDH6, RFX4, UNCX, SLC12A8, LHX2, SIX1, SHOX2, PTH1R, GREM1, PHOX2B, NKX2-3, BMP3, VAX2, PAX3, NEUROG3, NTN1, PITX2, LEF1, CRYBA2, FGF5, VIM, HTR1B, NR2F2, PAX7, CBLN1, DLL4, DKK2, DMRTA2, FEZF2, MSX1, RUNX3, SHANK3, FLRT2, LMX1A, GDNF, SOX11, CNTN1, HOXA9, CDH22, CREB3L1, NODAL, LRRC38, NRXN2, RUNX2, MNX1, MKX
Column: 12864_2026_13123_MOESM1_ESM.xlsx-Table_S3-Unnamed_20

Genes (97): TBX3, HOXD12, PTF1A, FGF9, GDNF, ALX4, SIX1, RUNX2, HOXD11, NTF3, DLL4, SSTR1, PITX2, MECOM, BDNF, ISL1, FMN2, GJD2, PAX5, KCNK4, NKX3-2, FGF8, HOXA3, SIX2, FEZF1, FOXP1, MSX1, FERD3L, DPYSL3, TRPS1, PAX3, CYP26B1, CNTN1, NALCN, HOXD3, SFRP2, NFIB, GFRA1, CXCR4, POU3F2, RERG, HOXA11, CRHR2, ADRA1A, GREM1, ZIC1, HTR1B, LBX1, CREB3L1, LHX2, THY1, SALL2, MEIS1, PAX1, WT1, SHANK2, OTX2, ALDH1A2, OPCML, SHANK3, POU4F1, HRH2, TWIST1, VAX1, POU4F2, LHX1, TBX5, SALL1, TFAP2A, BMP3, GRIN2B, HOXA1, NR2E1, ASCL1, PRDM13, NKX2-1, SHH, PRDM12, PROX1, HOXB3, CDH22, KAZALD1, SOX17, GLI2, NODAL, FEZF2, ECE1, BARX1, SIX3, INHBB, PITX1, TBX2, PLXNA4, PTH1R, HAND2, PAX2, POU4F3
Column: 12864_2026_13123_MOESM1_ESM.xlsx-Table_S3-Unnamed_21

Genes (94): ZIC1, PITX2, VSX2, ISL1, MSX1, RUNX3, NEUROD2, FAT4, NEFL, POU4F2, NKX2-5, ECE1, ALDH1A2, ALX3, FGF8, HAND2, FOXA2, MECOM, PAX1, SOX17, HOXA1, MNX1, FGF9, SYT6, ABI3, CYP26B1, LMX1B, NR2E1, PTPRB, PAX8, RSPO2, LHX3, PAX6, GATA4, CCND2, HOXD11, VAX1, PAX2, CXCR4, NEUROG3, CDH20, KCNN2, NKX2-1, SIX2, TFAP2B, FEZF1, LMX1A, EN2, DLL4, GDNF, SIX3, GFRA2, CDH13, OTX2, HOXA10, SHH, SLC9A3, LHX1, DHRS3, PROX1, HOXA3, TBX5, FOXP1, DMRTA2, PTF1A, WNT2, SFRP2, POU3F2, DKK2, HOXD3, TLX3, POU4F1, PCDH17, NKX2-2, NKX1-2, RUNX2, ALX4, TBX2, MEGF8, HOXD10, CDH6, NOS1, ISL2, HLX, HOXA9, TBX3, HOXC4, POU4F3, NTN1, SP8, SOX1, HOXC11, PLXNA4, GLI2
Column: 12864_2026_13123_MOESM1_ESM.xlsx-Table_S3-Unnamed_22

Genes (81): DLL4, PITX2, SLIT2, FGF5, OTX2, WT1, ASCL1, CYP24A1, MECOM, EPHB1, FEZF2, GREM1, DPP6, FZD10, DHRS3, LHX5, TACC2, PITX1, SIX2, NXPH1, PAX7, NKX2-3, CSMD1, TBX3, FOXP1, ATOH1, RUNX3, MSX1, TFAP2D, LMX1B, TAL1, FGF8, TBX2, NFIB, FLRT2, VWC2, SALL1, TBX5, EN1, HLX, HOXA3, POU4F3, RSPO2, DMRTA2, NKX2-5, EMX1, NEFL, GFRA1, PRDM12, WNT2, HOXA1, SALL3, FERD3L, LMX1A, HOXA11, SIM2, HOXC4, SHH, HOXA9, MEIS1, OTX1, NKX3-2, ISL1, CDH6, GJD2, GLI2, SHANK3, ALDH1A2, SLC5A7, RUNX2, LBX1, SOX17, CYP26B1, VAX2, POU4F1, SAMD11, HOXC9, ALX4, RSPO3, FAT4, FGF9
Column: 12864_2026_13123_MOESM1_ESM.xlsx-Table_S3-Unnamed_23

Genes (74): PAX8, ASCL1, PTPRB, RSPO2, LHX9, GPR158, ALDH1A2, HOXD3, OSR2, TBX2, SHANK3, BCL11B, ZIC1, LMX1B, NFIB, HOXA5, NKX2-3, MAFB, ALX4, SHH, SV2C, TLX3, ISL2, EPHB1, NKX1-1, PTF1A, CNTN1, RERG, GDNF, GLI2, SOX7, ASTN1, FGF8, TBX1, FLRT2, MSX2, HOXA11, NEUROG3, ATOH1, CREB3L1, SIX3, MEIS1, LHX8, MNX1, OTX1, HOXD11, SOX1, TRPS1, LHX1, NKX2-5, GSC, FGF9, HOXD4, PTH1R, PLXNA4, CDH11, SLIT2, SIX1, FAT4, FEZF2, PAX2, TFAP2A, HOXA3, PITX1, GBX2, PCDHAC1, KCNQ4, CSMD1, NODAL, HOXA1, SIX2, EMX2, SIM1, WNT2
Column: 12864_2026_13123_MOESM1_ESM.xlsx-Table_S3-Unnamed_24

Genes (71): NEUROD2, GLI2, HAND2, CDH20, NODAL, HOXB3, SP8, SALL3, PRRX1, FGF9, HLX, FAT4, PAX1, TAL1, FGF14, HOXA3, RFX4, TLX1, RSPO2, MAB21L1, LMX1B, NKX6-2, MSX1, ZIC1, NKX3-2, NKX2-5, KCNN2, TBX1, NEUROG3, DLL4, NKX1-2, GSC, TRPC6, LHX5, PAX8, CACNA1A, HOXA9, ADRA1A, NKX2-1, FOXA2, LHX9, SOX17, MECOM, HOXA1, HOXD3, TLX3, SLC18A2, EMX1, FOXP1, FEZF2, NKX2-6, OTX2, CDH22, SHANK3, SHH, MSX2, SIX2, OSR2, ATOH1, NTF3, SAMD11, SOX7, PAX7, WT1, FEZF1, TFAP2B, SSTR1, FGF8, ASCL1, HMX2, SHANK2
Column: 12864_2026_13123_MOESM1_ESM.xlsx-Table_S3-Unnamed_25

Genes (59): MSX2, NKX6-1, EDN3, CREB3L1, ALDH1A2, ASTN1, CDH13, MECOM, NKX2-2, WNT2, FGF9, CCND2, CRHR2, RSPO3, PTF1A, ADRA1A, SHH, TLX1, LMX1B, WNT5A, HOXA5, HOXA3, ISL1, KCNK4, ITGA4, EMX2, PAX7, HAND2, CYP27B1, HOXC4, FEZF1, PRDM16, HOXA1, EPHB1, NKX2-5, ABI3, HOXC9, MSX1, NKX1-1, HOXD10, CDH22, NEUROG3, SOX17, GSC, NKX2-1, NFIB, FAT4, GRM7, NKX6-2, TLX2, GLI2, MAB21L2, PRRX1, HELT, TBX2, HOXB6, SFRP2, TFAP2A, PITX2
Column: 12864_2026_13123_MOESM1_ESM.xlsx-Table_S3-Unnamed_26

Genes (54): PITX2, PITX1, PAX6, PRRX2, NKX2-1, NKX2-5, LHX2, SHH, GSC, HOXC9, WNT5A, ALX4, WNT2, ZEB2, HOXA11, OTX2, HRH2, RBFOX1, FEZF2, NKX1-1, TBX1, FGF8, THSD7A, FEV, MSX2, OTX1, MEGF8, ATOH1, HOXB1, TLX1, CRHR2, FOXA2, PAX9, GSX1, CCND2, MSX1, OSR2, SOX17, HNF1B, SIM2, WT1, FGF5, HMX2, PRRX1, KDM2B, POU4F1, NKX6-1, RSPO2, HOXC6, TAL1, SFRP2, SIX3, EPHB1, ALDH1A2
Column: 12864_2026_13123_MOESM1_ESM.xlsx-Table_S3-Unnamed_27

Genes (52): EDIL3, EN2, HNF1B, NFIB, ALX3, WT1, BSX, GRM7, FEZF2, PITX2, HOXA10, EN1, FOXA2, ZIC1, HOXC9, GFRA1, SRRM4, LHX6, PTF1A, CYP26B1, NKX2-2, SHH, NKX2-6, HOXD3, LMX1B, HOXA5, MSX1, FGF9, OTX2, GPC6, HOXB5, TOX3, SALL1, HOXA3, GSX1, SOX11, WNT2, NODAL, OSR1, WNT5A, SFMBT2, SLIT2, GRM8, HOXA1, TBX1, TFAP2A, LHX1, GSC, PITX1, NOS1, FEZF1, HAND2
Column: 12864_2026_13123_MOESM1_ESM.xlsx-Table_S3-Unnamed_28

Genes (45): WNT5A, NODAL, PITX2, PCDHAC1, MNX1, HOXA5, NKX2-6, FGF8, ALDH1A2, ZIC1, HOXA3, SOX11, LMX1B, TBR1, CBX8, PRDM16, TBX5, SNCB, RSPO2, PRRX2, NTRK3, BSX, HOXB4, SOX14, FOXH1, FOXA2, MSC, TLX3, SIX2, OSR2, NKX2-5, MSX1, TMEM102, NKX2-2, SHH, PITX1, GSX2, ATOH1, NKX2-1, WNT2, SFRP2, HLX, HRH2, FEZF1, SOX7
Column: 12864_2026_13123_MOESM1_ESM.xlsx-Table_S3-Unnamed_29

Genes (44): FEZF1, TBX1, EPHB1, HOXC6, HOXB3, SEMA6D, NKX2-2, PITX1, EN1, FOXA2, MDGA2, SOX14, NKX2-5, CDH13, OPCML, OTX2, PKNOX2, HOXA5, EBF1, VSX2, LEFTY1, HAND2, PAX3, PAX2, PROX1, TBX4, TACC2, RUNX2, FGF12, OSR1, GRM7, PITX2, PAX8, NODAL, PDX1, ALX4, NKX3-2, HOXA9, TFAP2B, GNG4, SLIT2, ATOH1, RSPO3, NKX2-1
Column: 12864_2026_13123_MOESM1_ESM.xlsx-Table_S3-Unnamed_30

Genes (40): LMX1A, MSX1, TFAP2A, TBX3, WNT2, MAFB, NKX2-6, ALX4, GALR1, CADM3, FOXH1, TBX1, NKX3-2, MNX1, EMX2, HNF1B, TBR1, CDX2, PAX2, FAT4, ALX3, PITX2, MKX, FOXA2, SOX11, ASTN1, NKX6-2, VSX2, HOXB3, ATOH1, GREM1, SOX7, GDNF, EBF2, LHX4, ISLR2, FOXP4, HRH2, PAX6, HOXD4
Column: 12864_2026_13123_MOESM1_ESM.xlsx-Table_S3-Unnamed_31

Genes (38): PROX1, OLIG3, PLXNA4, PAX3, NODAL, ALX4, WNT5A, GNG4, OSR2, FOXD4, HOXD3, SOX11, POU4F3, ZBTB16, NOS1, OTX1, NEUROG3, ATOH1, ITGA4, NPHS1, EDN3, TBX5, NKX6-1, GRM8, EMX2, NKX3-2, NTF3, HOXA5, TFAP2B, PITX2, POU3F3, THSD7A, NKX2-6, MSX1, PAX6, VSX2, ALDH1A2, TLX1
Column: 12864_2026_13123_MOESM1_ESM.xlsx-Table_S3-Unnamed_32

Genes (37): IRX5, MAFB, NKX2-2, NPY5R, GALR1, WNT2, SOX11, PKNOX2, SP8, HMX2, FOXP4, MSX2, CADM2, OSR2, RGS20, ZIC1, NFIB, ZBTB16, NOS1, MEGF8, PROX1, PAX8, EPHB1, SLIT2, ISL1, GFRA1, HOXB1, TBX3, FEZF2, EBF1, EDN3, MDGA2, EBF3, TBX5, MNX1, PAX5, WNT10A
Column: 12864_2026_13123_MOESM1_ESM.xlsx-Table_S3-Unnamed_33

Genes (33): PAX6, RIPK3, MEGF8, TBR1, OTX2, HOXA5, FEZF1, LMX1B, POU4F1, NPY5R, BDNF, GPR139, WT1, NTRK3, PAX8, MDGA2, NKX6-2, ISL1, GSN, GRM8, SFMBT2, VAX1, FEZF2, HELT, ASTN1, CNTN1, FGF12, NPHS1, WNT5A, RUNX2, HNF1B, EBF2, SRRM4
Column: 12864_2026_13123_MOESM1_ESM.xlsx-Table_S3-Unnamed_34

Genes (32): TNFRSF8, CDX2, NEUROG3, POU3F2, PDX1, POU4F2, RUNX3, MNX1, OLIG2, POU3F3, FOXA2, PAX1, BDNF, SOX14, FEZF1, SOX11, NKX2-6, GPR158, FOXP1, LHX1, CDH11, GFRA1, SEMA6D, MEGF8, BCL11B, FGF11, KCNQ4, SNCB, HOXB8, BSX, OSR1, MDGA2
Column: 12864_2026_13123_MOESM1_ESM.xlsx-Table_S3-Unnamed_35

Genes (26): SP9, CNTN1, POU3F3, HMX2, FOXH1, PAX2, HOXB4, EDN3, ALDH1A2, SLIT2, VAX2, HOXB7, WNT5A, NTRK3, OSR1, SHANK3, ZBTB16, ISL1, PAX7, FOXP1, EBF3, PAX3, PAX5, PAX6, MSX2, NKX6-2
Column: 12864_2026_13123_MOESM1_ESM.xlsx-Table_S3-Unnamed_36

Genes (21): RUNX2, ZBTB16, WNT5A, HOXD4, TBR1, OSR1, FOXP1, POU3F3, TAL1, POU3F2, PVALB, PAX6, CDH13, FAT4, HOXB6, WT1, GPR139, PROX1, OLIG2, KDM2B, EBF1
Column: 12864_2026_13123_MOESM1_ESM.xlsx-Table_S3-Unnamed_37

Genes (23): HOXB8, FOXH1, LHX1, HOXB4, FAT4, PDE8B, FOXP1, NR2F1, MEIS1, PAX5, FOXA2, HOXB5, VAX1, ISL1, POU3F2, SEMA6D, HNF1B, HAND2, PAX6, PROX1, EBF2, BSX, RUNX3
Column: 12864_2026_13123_MOESM1_ESM.xlsx-Table_S3-Unnamed_38

Genes (20): HOXB3, FOXH1, RUNX2, LBX1, RUNX3, ALDH1A2, GPR158, POU4F1, PDX1, PAX6, GREM1, LHX2, ASTN1, PTF1A, SOX14, BSX, SOX11, POU3F2, HNF1B, GFRA2
Column: 12864_2026_13123_MOESM1_ESM.xlsx-Table_S3-Unnamed_39

Genes (17): FOXA2, PAX2, ISL2, MAGI1, EBF3, WNT5A, MEGF8, ZEB2, ISL1, SOX11, NFIB, EN1, HNF1B, POU3F3, EBF1, POU4F2, HOXB8
Column: 12864_2026_13123_MOESM1_ESM.xlsx-Table_S3-Unnamed_40

Genes (17): PAX2, WNT10A, TBX3, EBF2, POU3F2, RUNX2, DLX1, UNCX, NODAL, SFRP2, LMX1A, POU4F1, CNTN1, KIFC2, TBR1, NR2F2, SOX11
Column: 12864_2026_13123_MOESM1_ESM.xlsx-Table_S3-Unnamed_41

Genes (15): NODAL, EBF3, DLX2, POU3F3, ADCYAP1, RUNX2, GPR12, PAX9, LMX1A, PHOX2B, RFX1, PAX6, DOK5, SFRP2, RUNX3
Column: 12864_2026_13123_MOESM1_ESM.xlsx-Table_S3-Unnamed_42

Genes (15): FOXP1, LHX2, LHX1, GREM1, SHOX2, LEF1, HMX2, FOXP4, PAX8, PAX1, PAX5, POU3F3, RIPK3, ALDH1A2, TBR1
Column: 12864_2026_13123_MOESM1_ESM.xlsx-Table_S3-Unnamed_43

Genes (14): HCK, PROX1, PAX7, HNF1B, RUNX2, CNTN1, ADCYAP1, NPY5R, LMX1B, GATA6, NFIB, ALDH1A2, ISL1, GREM1
Column: 12864_2026_13123_MOESM1_ESM.xlsx-Table_S3-Unnamed_44

Genes (15): TLX1, RFX1, TWIST1, TOX3, HOXB4, POU3F2, LHX3, ISL1, PRDM14, NFIX, FOXP1, HMX2, PDE4D, HCK, WT1
Column: 12864_2026_13123_MOESM1_ESM.xlsx-Table_S3-Unnamed_45

Genes (15): NGEF, FOXP4, MAB21L1, CHAT, ASCL1, HOXB3, PAX8, ADCYAP1, WT1, FZD7, TWIST1, PAX2, RUNX2, HAND2, RUNX3
Column: 12864_2026_13123_MOESM1_ESM.xlsx-Table_S3-Unnamed_46

Genes (16): GATA4, MEIS1, RUNX2, ISL2, CHODL, ASCL1, LHX4, FEV, LRBA, POU4F2, TAL1, HOXD4, ALDH1A2, POU3F2, POU3F3, PRDM16
Column: 12864_2026_13123_MOESM1_ESM.xlsx-Table_S3-Unnamed_47

Genes (14): HCK, MAB21L2, HSF4, SFRP2, FUT9, RUNX2, IRF4, ALDH1A2, HOXD3, PRDM13, PHOX2B, NRN1, WNT5A, RUNX3
Column: 12864_2026_13123_MOESM1_ESM.xlsx-Table_S3-Unnamed_48

Genes (14): HAND2, LMX1A, NKX2-1, PRDM12, HOXB1, PDE4C, CNTN1, SEMA3D, TMEFF2, GDNF, NKX6-1, FOXP1, POU3F3, LMX1B
Column: 12864_2026_13123_MOESM1_ESM.xlsx-Table_S3-Unnamed_49

Genes (15): WNT2, SCTR, CXCR4, RFX4, PRDM16, MSX1, HOXD3, PAX7, SFRP2, ISL2, NELL1, HOXB8, RUNX2, TACC2, FOXC2
Column: 12864_2026_13123_MOESM1_ESM.xlsx-Table_S3-Unnamed_50

Genes (15): LMX1A, MAB21L1, FOXP1, PAX8, NODAL, NFIX, NKX2-1, FZD8, GDNF, HOXB4, ASCL1, VIM, TFAP2A, HOXB7, NKX2-2
Column: 12864_2026_13123_MOESM1_ESM.xlsx-Table_S3-Unnamed_51

Genes (14): EFNA5, DLX5, RFX4, MSC, HOXB3, TFAP2B, WNT10A, MKX, ALDH1A2, LMX1A, TAL1, NODAL, HMX2, HTR1B
Column: 12864_2026_13123_MOESM1_ESM.xlsx-Table_S3-Unnamed_52

Genes (14): HOXB6, MAB21L2, SSTR1, HAND2, CPLX2, NKX2-5, HOXB4, IRX5, PAX7, RFX4, LMX1B, LHX9, SKOR1, LEF1
Column: 12864_2026_13123_MOESM1_ESM.xlsx-Table_S3-Unnamed_53

Genes (13): FOXF2, HOXB3, NKX6-1, FOXA2, GREM1, WT1, DLL4, VSX2, NODAL, GATA6, HMX2, HOXB1, GSX1
Column: 12864_2026_13123_MOESM1_ESM.xlsx-Table_S3-Unnamed_54

Genes (11): LHX1, HOXB7, HOXB5, NGEF, TFAP2A, SHANK2, IRX6, LMX1B, PDE10A, NEUROD2, GATA4
Column: 12864_2026_13123_MOESM1_ESM.xlsx-Table_S3-Unnamed_55

Genes (11): ZBTB16, GDNF, VSX2, CBX8, HOXB5, LMX1B, VAX1, FOXC2, HOXB1, FUT9, NPAS3
Column: 12864_2026_13123_MOESM1_ESM.xlsx-Table_S3-Unnamed_56

Genes (9): PDX1, NTF3, VAX2, TFAP2B, PRDM16, DLX1, HOXB8, FGF11, MKX
Column: 12864_2026_13123_MOESM1_ESM.xlsx-Table_S3-Unnamed_57

Genes (8): MEGF8, DAB2IP, OTX2, HOXB7, HELT, DLX2, POU4F1, NKX2-1
Column: 12864_2026_13123_MOESM1_ESM.xlsx-Table_S3-Unnamed_58

Genes (9): OTX2, SLIT2, DLX5, TBX3, ZBTB16, FOXA2, HOXB6, COL13A1, POU4F2
Column: 12864_2026_13123_MOESM1_ESM.xlsx-Table_S3-Unnamed_59

Genes (8): ATOH1, NKX2-5, HOXB5, DLX5, PHOX2B, SHOX2, NR2F1, TBX2
Column: 12864_2026_13123_MOESM1_ESM.xlsx-Table_S3-Unnamed_60

Genes (8): GATA6, PLXNA4, NR2F2, SEMA3D, TBX1, TLX3, WT1, DLX1
Column: 12864_2026_13123_MOESM1_ESM.xlsx-Table_S3-Unnamed_61

Genes (8): LHX3, DLX2, TFAP2A, SP5, TWIST1, LHX1, NKX2-2, LEF1
Column: 12864_2026_13123_MOESM1_ESM.xlsx-Table_S3-Unnamed_62

Genes (8): GDNF, TFAP2B, TFAP2A, MKX, GATA4, SIM2, DLX5, TWIST1
Column: 12864_2026_13123_MOESM1_ESM.xlsx-Table_S3-Unnamed_63

Genes (9): SIM2, NTNG2, LHX9, SHOX2, LHX2, TFAP2D, TSHZ2, PRDM12, ASCL1
Column: 12864_2026_13123_MOESM1_ESM.xlsx-Table_S3-Unnamed_64

Genes (8): NODAL, GATA6, NEUROD2, FOXF2, TFAP2B, EFNA5, SHOX2, TLX1
Column: 12864_2026_13123_MOESM1_ESM.xlsx-Table_S3-Unnamed_65

Genes (8): GALR1, CPLX2, GATA6, HELT, VSX2, LHX1, FOXO6, CDX2
Column: 12864_2026_13123_MOESM1_ESM.xlsx-Table_S3-Unnamed_66

Genes (8): IRX6, BDNF, LHX6, FOXE1, PRDM16, GATA4, PRDM14, DLL4
Column: 12864_2026_13123_MOESM1_ESM.xlsx-Table_S3-Unnamed_67

Genes (8): NPAS3, TWIST1, LHX5, NTRK3, FZD7, NKX2-1, TCF21, NEUROD2
Column: 12864_2026_13123_MOESM1_ESM.xlsx-Table_S3-Unnamed_68

Genes (8): FOXO6, NEUROD2, SIX1, LHX4, NR2F1, HLX, HOXC4, ZBTB16
Column: 12864_2026_13123_MOESM1_ESM.xlsx-Table_S3-Unnamed_69

Genes (8): NR2E1, NKX2-1, ALX4, PRDM16, PDX1, UNCX, LHX9, GATA4
Column: 12864_2026_13123_MOESM1_ESM.xlsx-Table_S3-Unnamed_70

Genes (8): GLI2, ALX3, ESRRG, NR2F2, NPAS3, FOXA2, OTX2, NKX2-1
Column: 12864_2026_13123_MOESM1_ESM.xlsx-Table_S3-Unnamed_71

Genes (8): LHX8, SHH, NR2F2, OTX2, OTX1, PRDM16, HOXC4, LBX1
Column: 12864_2026_13123_MOESM1_ESM.xlsx-Table_S3-Unnamed_72

Genes (7): NKX2-1, SLIT2, VAX1, ALX4, NKX2-5, TRPS1, TBX5
Column: 12864_2026_13123_MOESM1_ESM.xlsx-Table_S3-Unnamed_73

Genes (7): FEZF2, GDF6, POU4F1, ALX3, WNT2, NKX2-5, OTX2
Column: 12864_2026_13123_MOESM1_ESM.xlsx-Table_S3-Unnamed_74

Genes (7): GDNF, TBX4, NKX2-3, NKX6-1, ALX4, OTX1, FEZF1
Column: 12864_2026_13123_MOESM1_ESM.xlsx-Table_S3-Unnamed_75

Genes (7): ATOH1, NKX3-2, HOXC9, TBX3, OTX2, LHX2, NKX2-2
Column: 12864_2026_13123_MOESM1_ESM.xlsx-Table_S3-Unnamed_76

Genes (7): FLI1, LEFTY1, FEV, TFAP2A, NKX2-5, NKX2-3, OTX1
Column: 12864_2026_13123_MOESM1_ESM.xlsx-Table_S3-Unnamed_77

Genes (7): TFAP2B, NKX2-2, OLIG3, MSC, TBX2, LHX1, NKX6-1
Column: 12864_2026_13123_MOESM1_ESM.xlsx-Table_S3-Unnamed_78

Genes (7): HOXC9, PAX3, MAFB, FOXB2, TFAP2D, LHX6, NKX2-3
Column: 12864_2026_13123_MOESM1_ESM.xlsx-Table_S3-Unnamed_79

Genes (7): HOXC6, NTNG2, NKX2-5, MDGA2, EN1, LHX3, EGR4
Column: 12864_2026_13123_MOESM1_ESM.xlsx-Table_S3-Unnamed_80

Genes (7): PAX6, BCL11B, PTF1A, NKX6-1, FOXB1, WT1, NKX2-2
Column: 12864_2026_13123_MOESM1_ESM.xlsx-Table_S3-Unnamed_81

Genes (7): LHX2, TFAP2A, PAX5, FOXF2, SIM1, NKX2-3, SYT2
Column: 12864_2026_13123_MOESM1_ESM.xlsx-Table_S3-Unnamed_82

Genes (7): SIM2, PROX1, CDX2, TFAP2B, NFIB, HOXC6, HELT
Column: 12864_2026_13123_MOESM1_ESM.xlsx-Table_S3-Unnamed_83

Genes (7): FEV, HELT, NR2F1, OLIG2, NODAL, TFAP2D, NKX2-2
Column: 12864_2026_13123_MOESM1_ESM.xlsx-Table_S3-Unnamed_84

Genes (7): TFAP2A, NTRK3, FOXF2, LHX1, PAX2, ESRRG, NEUROG3
Column: 12864_2026_13123_MOESM1_ESM.xlsx-Table_S3-Unnamed_85

Genes (6): KLF16, EVX1, HELT, TFAP2B, LHX5, NR2F1
Column: 12864_2026_13123_MOESM1_ESM.xlsx-Table_S3-Unnamed_86

Genes (6): EGR4, NR2F2, PDX1, ZEB2, PTF1A, FZD7
Column: 12864_2026_13123_MOESM1_ESM.xlsx-Table_S3-Unnamed_87

Genes (6): SIM2, FLI1, ZBTB16, BCL11B, UNCX, TAL1
Column: 12864_2026_13123_MOESM1_ESM.xlsx-Table_S3-Unnamed_88

Genes (6): PHOX2B, FOXA2, FOXC2, FOXF2, NR2F1, NR2F2
Column: 12864_2026_13123_MOESM1_ESM.xlsx-Table_S3-Unnamed_89

Genes (6): NFIX, LBX1, NEUROG3, ESRRG, HELT, BMP3
Column: 12864_2026_13123_MOESM1_ESM.xlsx-Table_S3-Unnamed_90

Genes (5): MAFB, ZBTB16, EVX1, LEF1, KAZALD1
Column: 12864_2026_13123_MOESM1_ESM.xlsx-Table_S3-Unnamed_91

Genes (5): ESRRG, LHX3, ASCL1, FLI1, NR2F2
Column: 12864_2026_13123_MOESM1_ESM.xlsx-Table_S3-Unnamed_92

Genes (5): EVX1, POU4F2, GDNF, EVX2, DLL4
Column: 12864_2026_13123_MOESM1_ESM.xlsx-Table_S3-Unnamed_93

Genes (5): ZFHX4, GSC, POU4F3, TLX2, NR2F2
Column: 12864_2026_13123_MOESM1_ESM.xlsx-Table_S3-Unnamed_94

Genes (5): EVX2, LHX2, HSF4, NELL1, FLI1
Column: 12864_2026_13123_MOESM1_ESM.xlsx-Table_S3-Unnamed_95

Genes (5): PHOX2B, ZFHX4, BMP3, TLX1, MSX1
Column: 12864_2026_13123_MOESM1_ESM.xlsx-Table_S3-Unnamed_96

Genes (5): SKOR1, HOXD4, LHX1, PHOX2B, TLX3
Column: 12864_2026_13123_MOESM1_ESM.xlsx-Table_S3-Unnamed_98

Genes (5): LHX6, MKX, LHX3, MAFB, CDX2
Column: 12864_2026_13123_MOESM1_ESM.xlsx-Table_S3-Unnamed_99

Genes (5): TLX3, PTF1A, HOXD3, TLX2, PRRX1
Column: 12864_2026_13123_MOESM1_ESM.xlsx-Table_S3-Unnamed_100

Genes (5): SIM1, LHX2, IRX6, LHX4, LHX3
Column: 12864_2026_13123_MOESM1_ESM.xlsx-Table_S3-Unnamed_101

Genes (5): SIM2, TLX1, NODAL, TLX2, PDX1
Column: 12864_2026_13123_MOESM1_ESM.xlsx-Table_S3-Unnamed_102

Genes (5): FEV, NODAL, LHX2, DAB2IP, VSX2
Column: 12864_2026_13123_MOESM1_ESM.xlsx-Table_S3-Unnamed_103

Genes (5): VAX1, TLX1, GLP1R, LHX1, FOXA2
Column: 12864_2026_13123_MOESM1_ESM.xlsx-Table_S3-Unnamed_104

Genes (5): BARHL1, FEV, VAX2, LHX6, NEUROG3
Column: 12864_2026_13123_MOESM1_ESM.xlsx-Table_S3-Unnamed_105

Genes (10): SOX2, TFAP2A, TBX1, HOXA10, HHEX, LFNG, HOXA9, TWIST1, MYT1L, MSX2
Column: 12864_2026_13123_MOESM1_ESM.xlsx-Table_S4-Unnamed_12

Genes (14): HOXD10, GATA5, PAX9, TFAP2A, HOXD12, PCDH15, MYT1L, MSX2, TWIST1, HOXA9, HAND2, TBX5, TBX1, HHEX
Column: 12864_2026_13123_MOESM1_ESM.xlsx-Table_S4-Unnamed_13

Genes (11): HOXD10, HOXD12, NAV1, MSX2, HOXA3, PITX2, TBX5, HOXB13, HOXA9, CDX2, TWIST1
Column: 12864_2026_13123_MOESM1_ESM.xlsx-Table_S4-Unnamed_14

Genes (18): PITX1, GATA5, PITX2, HAND2, TCF20, TWIST1, DLL1, HOXD10, CDX2, HOXA2, TBX5, HOXB13, HOXB3, TBX4, HOXD12, HOXD9, TBX3, HOXA3
Column: 12864_2026_13123_MOESM1_ESM.xlsx-Table_S4-Unnamed_15

Genes (14): TBX4, HOXD10, HOXD12, HOXA11, POU3F2, HOXB4, PITX2, HOXA6, HOXD3, HOXD9, MEIS2, TBX5, TBX3, KDM2B
Column: 12864_2026_13123_MOESM1_ESM.xlsx-Table_S4-Unnamed_16

Genes (15): TBX3, MYT1L, TBX4, TBX5, HOXA2, HOXA10, LHX2, PAX1, HOXA5, HOXD9, HOXA11, DLL1, HOXB13, TBX2, GDF6
Column: 12864_2026_13123_MOESM1_ESM.xlsx-Table_S4-Unnamed_17

Genes (12): HOXA5, HOXA10, TBX2, HOXD10, DPYSL3, HOXA11, TBX3, TBX4, HOXB3, SOX2, GATA5, HHEX
Column: 12864_2026_13123_MOESM1_ESM.xlsx-Table_S4-Unnamed_18

Genes (9): HOXA11, HOXD4, HOXA9, TBX3, PAX1, TWIST1, HOXA10, SLIT1, BCAN
Column: 12864_2026_13123_MOESM1_ESM.xlsx-Table_S4-Unnamed_19

Genes (8): CXXC5, SOX2, HOXB2, HOXA1, HOXA3, HOXA11, HHEX, RAI1
Column: 12864_2026_13123_MOESM1_ESM.xlsx-Table_S4-Unnamed_20

Genes (7): SRGAP3, HOXB13, HOXB4, HOXA9, TBX2, HOXD3, HOXA10
Column: 12864_2026_13123_MOESM1_ESM.xlsx-Table_S4-Unnamed_21

Genes (8): HOXB1, TBX3, HOXB4, HLX, AGRN, HOXA2, SOX2, RAI1
Column: 12864_2026_13123_MOESM1_ESM.xlsx-Table_S4-Unnamed_22

Genes (9): NBL1, HOXD4, HOXB3, HOXA3, HOXD9, TBX2, HHEX, HOXA1, RAI1
Column: 12864_2026_13123_MOESM1_ESM.xlsx-Table_S4-Unnamed_23

Genes (9): SOX4, PITX2, HOXA2, HOXA1, SOX2, HOXA9, HOXD9, HOXB7, HHEX
Column: 12864_2026_13123_MOESM1_ESM.xlsx-Table_S4-Unnamed_24

Genes (7): PITX1, HOXD4, HOXA5, HLX, LHX2, HOXA1, HHEX
Column: 12864_2026_13123_MOESM1_ESM.xlsx-Table_S4-Unnamed_25

Genes (7): HAND1, HAND2, HOXA5, PITX2, SOX4, HOXB2, HOXA3
Column: 12864_2026_13123_MOESM1_ESM.xlsx-Table_S4-Unnamed_26

Genes (6): HOXA2, HOXD3, PITX2, HOXB4, HOXA6, HOXA5
Column: 12864_2026_13123_MOESM1_ESM.xlsx-Table_S4-Unnamed_27

Genes (6): HOXA1, HOXB1, SOX4, TBX1, PITX1, HOXA2
Column: 12864_2026_13123_MOESM1_ESM.xlsx-Table_S4-Unnamed_28

Genes (5): HOXA6, TFAP2A, SOX4, HOXB3, PITX2
Column: 12864_2026_13123_MOESM1_ESM.xlsx-Table_S4-Unnamed_29

Genes (5): HOXA6, PITX2, HOXA5, HOXD9, CDX2
Column: 12864_2026_13123_MOESM1_ESM.xlsx-Table_S4-Unnamed_30

Genes (5): HOXB7, EVX1, PITX1, HOXD9, TBX1
Column: 12864_2026_13123_MOESM1_ESM.xlsx-Table_S4-Unnamed_31

Paper: PMC13617923
